Paper: PMC9527589
Gene lists read by software from the paper's tables and supplementary files (Rummagene). Names were converted to human gene symbols, whatever the organism studied; row order is not kept.

Column: FEB4-12-1814-s002.docx-1-Unnamed_0
Caption: People's Hospital of Yunnan Province. Specific information on the patients is provided in Table **S1**  Table S1. Characteristics of CAD patients and normal individuals. Table S2. Genes differentially expressed between CAD and normal samples  Click here for additional data file
Genes (479): PPT2 C7 ERGIC2 TSPAN9 RARB ACOT12 KRTAP6-1 ATIC OSBPL8 TM4SF19 OR4C3 PIH1D2 AQP8 CAPN13 ACTL8 RGS22 ZBTB11 PCSK1N ZNF83 TRIAP1 DYRK2 S1PR5 ADD3 FCGR3A EGFL7 MLLT1 INSRR HBQ1 PDCL ODF4 CUL3 CRH TNNI2 ZFP1 OR2J2 ITPR3 CMC1 CPNE6 CHAF1B KCNK9 KIR3DL2 CRIM1 OSM NPB ACTBL2 SLC30A5 ST6GAL2 LHX9 DNAJC8 TRAPPC6B PRMT5 FAM47A CCL20 GNG2 S1PR1 KLRB1 KRTAP10-5 NAP1L5 MAL PHACTR1 B3GNT3 SPDYE4 ENO4 WFDC2 ARL4C MOS ZNF728 FAM169A C20orf144 CCL3L3 MYL11 OTC ZCCHC3 NCAM1 KIR3DL1 NCAPD3 JOSD1 PLEKHN1 KIR2DL4 BCAM DLG5 RASAL1 PPP1R15B TRPM5 GZMB DEFB107A CDC42SE2 C1S PROM1 PDE6H ACTL6B IL1B CD300A DACT3 PODN GPR31 SH2D2A KLF3 EGR3 OR5H1 ZDHHC6 RNF183 MUC3A LELP1 DCUN1D1 TOR1AIP1 AVPR1B ACTG2 F2R FNTA NRF1 RCN2 RNASE11 DSTN OPN4 TPPP ABLIM3 CRYGA CAND1 CFC1 POLR3F COL18A1 CDH5 CX3CL1 BPIFA1 BRF2 TRIM61 PPP1R15A GGN ADCYAP1R1 RASEF SMARCAD1 KLKB1 BHLHA9 JAKMIP3 KIR2DL2 NUPR1 ADRA1A IER3 SHROOM4 SAP30BP HBM IL18R1 KIR2DS2 WEE1 SARS2 AKAP5 MYL2 TMPRSS11E FTMT PPP1R3F CENPP PEX13 G3BP2 BTN3A2 TRIM72 LY6H PRAMEF12 SYNM ADM EIF4E2 CDK5RAP1 SCN8A TMCC2 IKZF5 AFAP1L1 ZNF208 PRKAA1 HIF1A LGR6 DERL2 TMT1B OR10AD1 TMED2 FLG TBC1D23 RHOV CNTN4 OR2T6 GPN1 SCAI CDC42SE1 IL17REL SLC22A31 IDI1 ZNF680 TTC3 OR3A3 G0S2 KLHDC2 ZBED6 RIOK2 SYT11 IL18RAP OR5A2 CEP120 CSNK1A1 SMAD7 BRS3 JAKMIP1 DEFB4A LMAN1L CLEC2L ABCB1 CDRT15L2 GPX3 MAPK1IP1L MYBPH DEFB1 SLC5A11 CLEC3B TXK NXT2 PPP4R1 OR2AG2 HSD3B1 CEP78 TFDP3 HRC WDR47 SOX13 KITLG DTHD1 NOTCH2 TNFSF9 ZNF492 MED18 PARP2 LCE1A LRRN2 TNXB DEFB134 THAP6 CPEB1 FCN3 CRBN RGS9 PTGDS CD80 NHSL1 MAP4K5 RNF207 HES1 PAX8 PLK2 CDR2L KLRF1 AMD1 IFNA4 CXCL1 ZNF365 LPIN1 GNB4 PAFAH1B2 SERTAD1 SERPINB2 MDFIC CXCL3 SPON2 MUC4 PAGE1 MAK16 RNF125 RORA ERCC5 FXYD1 ZNF571 SFR1 CCL4 GNL2 MSL1 ZNF548 ZFP37 NCALD OR8U1 B3GNT7 SYTL2 COX18 CEND1 TTC39A LCN1 TOX SLC4A11 RGPD5 CTCF HIRA ACRV1 CSAG3 ZNF207 GRIK5 SSTR4 MYBL1 PKDCC PKMYT1 STAG1 PHF21A PDGFRB PIK3R1 OLIG1 OR2AG1 CHI3L2 ANGPTL2 ENPP5 BNC2 C1orf21 HOXD3 SLC25A36 GRIN3B YY2 CSMD1 ARK2C FBXW9 PKP4 C22orf31 ARHGEF33 MAN1A1 DLEU7 CCDC8 CMYA5 KIR2DL5A AMPH BAG2 RFX4 EXOSC10 DNAJC27 ZNF595 IL20 NMNAT2 PTGER2 SRPX2 PLAU STXBP5 SENP6 CXCL2 OR10W1 CATSPER3 CYP24A1 SLC4A1 PCDHB8 ASGR1 KLC3 SBDS PDLIM2 USP24 RAB2A TRPV6 KIR2DS3 PPIAL4G OR1J1 KRTAP19-2 TPSD1 CBLB MYBPC3 KCNJ16 PHLDA1 FRG2C TM6SF2 CLEC4G UNK KCNJ11 GPIHBP1 CCNDBP1 PALM3 PITPNB SHANK1 CORT FNBP4 BIRC7 TREH KRT33B OR10H1 GPR32 TOPORS TGFBR3 PAK2 RNF224 KRTAP5-7 RORB ABT1 JAKMIP2 HNRNPA0 LCN8 ZNF430 SH2D4A CREM CALHM3 MB IGFALS KRT32 FAIM2 ANKRD54 TJP3 ATP1A4 SLFN13 SAMSN1 RAB3IL1 PLA2R1 HES6 HELT EIF1AX POU3F3 IL1A INSL6 SULT6B1 SMC5 MAGEL2 RUFY2 FCRL6 ZNF354A MYF5 RBPJL PYDC2 CRTAC1 IL17B PAPSS2 PDGFD DUX4 WTAP PAQR6 TSPO2 TMEM53 ZNF25 ELMOD2 ZNF268 JMY BLTP3A HOPX TNFAIP3 TRIM47 PRR20B NUAK1 PTGER1 CAPZA3 SPACA5 ZFX LHFPL3 NOG FLNA TM4SF5 DOHH PZP LYNX1 KIR2DS4 GCLM ZNF26 ZAN RNMT RRN3 SEMA5B TBC1D26 ANTXR1 HIGD1A HBS1L SMURF1 OTP SOCS2 REG3A TBX2 CSTF2T PASK TMEM144 CRYBB3 GPRIN2 DDX23 TRIM10 PRAMEF13 TMCC3 IL13RA1 IGFBP3 SNIP1 CNTN3 PRTN3 BEST3 FOXJ1 FYN KIF17 COL23A1 PNPLA5 RXFP2
